Paper: PMC4747219 (part 2 of 2)
Source: Rummagene, which extracts columns of genes from supplementary tables. Genes are given as human symbols even where the study used another organism, and not in the table's order.

Column: oncotarget-06-42197-s003.xlsx-S4B-Unnamed_1; oncotarget-06-42197-s003.xlsx-S4B-Unnamed_17
Caption: by at least one high-quality Affymetrix U133A&B probe set presented in the USAGP database (**Supplementary file 1: Table S1A**)
Genes (71): SLC25A40, GARIN5A, TOM1L1, ESRRA, MKRN2, WDR55, RBM15B, NR2C2, FBXO8, MAK16, CEP68, AUP1, ANXA9, RMC1, AIMP2, BUD31, PPIL2, TMEM94, ZNF721, ACAT2, MRPS7, EIF3J, ATP1B1, C6orf120, BOLA2, NKAPD1, PLA2G4B, RNF139, WDR77, POGLUT2, PYROXD1, ADCK5, EME1, KMO, SSB, SLC25A32, NPRL2, PUSL1, COG5, SUPT7L, NUDT5, PIGB, POLR2I, INTS8, STUB1, MRPS18C, ANTKMT, GLOD4, CTNS, MRPL19, POLR2C, MLX, BCCIP, GLT8D1, BORA, RFXANK, RHOQ, ITPKC, KRT10, RER1, FSAF1, EXOSC8, MSH6, TMEM97, RPF1, TADA3, SMCR8, TNFAIP1, COG1, TOX4, PDSS1

Column: oncotarget-06-42197-s003.xlsx-S4B-Unnamed_5; oncotarget-06-42197-s003.xlsx-S4B-Unnamed_21
Caption: by at least one high-quality Affymetrix U133A&B probe set presented in the USAGP database (**Supplementary file 1: Table S1A**)
Genes (71): DCAF1, UQCC3, GNG5, JMJD8, DIS3, CEP44, SPG11, TIMM8B, ARPC4, IFT20, ACTMAP, PHF10, PEX10, NPC1, CYB561D2, CDC123, CCDC78, BIVM, PSMC3IP, DUS4L, TATDN1, POLDIP2, INTS11, CASKIN2, PIGG, DBF4, ATP5PB, GCFC2, CCPG1, VCF1, SLX1A, CPSF1, ABRAXAS1, RAB1A, MRM3, SUPT20H, TTI2, DCAF13, PTCD1, METTL5, SHMT1, NR2C2AP, LRRC59, OPN3, MRPS25, TBCB, TRMT112, COX11, SLC4A1AP, YPEL1, GNPAT, SPCS1, SPTBN5, HTRA2, MIF4GD, EIF2AK1, DHX32, TCP1, PIGF, CCNE2, NME7, ABI1, DND1, DOK4, EMC10, METTL3, TAX1BP3, MINDY1, RAF1, FBXO11, RECQL

Column: oncotarget-06-42197-s003.xlsx-S4B-Unnamed_9; oncotarget-06-42197-s003.xlsx-S4B-Unnamed_25
Caption: by at least one high-quality Affymetrix U133A&B probe set presented in the USAGP database (**Supplementary file 1: Table S1A**)
Genes (71): GRB2, CERS2, DPT, SDF2L1, NLK, ATP6V1E2, MZT1, RHBDL1, POFUT3, LAT, TEX30, MYBPC2, KRT27, WTAP, CTDSPL2, ACAP3, SLC1A4, PRKAR2B, WDR27, KIF2B, CTHRC1, APBB1IP, FH, INTS5, ZMYND10, PIH1D2, IK, DQX1, TSEN2, FGD5, LYRM9, MANF, PDAP1, PMS2, RIOK3, MRPL27, COQ9, ALG5, DPY19L4, NUP85, COASY, HELQ, MAPKBP1, TRIM67, UROS, KCNK4, PBRM1, METRN, KLHL23, COQ8B, SHPK, ZNF141, CAMK1, SLC52A2, KCNK12, RAB27A, TOP3A, DNASE2B, ZNF512, SLCO1A2, DHTKD1, TMEM161A, WDR62, EVA1A, OVGP1, MORN1, TYW2, SSTR2, GEMIN4, RUNDC3B, RAB2B

Column: oncotarget-06-42197-s003.xlsx-S4B-Unnamed_13; oncotarget-06-42197-s003.xlsx-S4B-Unnamed_29
Caption: by at least one high-quality Affymetrix U133A&B probe set presented in the USAGP database (**Supplementary file 1: Table S1A**)
Genes (70): TMEM40, SEBOX, CD2BP2, PNLDC1, PRDX5, SNRPA, CPTP, HAGHL, RAD54L2, C1orf162, SSX2IP, SEMA4F, HARS1, B2M, SLC39A4, ACSF2, USP42, TIMM22, DYNLT2, MRPL33, NDUFB9, ERCC5, NCAN, FANK1, CDC42EP4, FOXN2, SLC25A19, EXOC8, CRIPT, RETREG3, WDR64, JOSD2, TMEM115, SDHD, TTLL3, KLF5, VMA12, ADAM22, TSEN54, UBXN1, NEK4, HPGD, CCDC102A, POSTN, EMC6, SALL2, UBR3, PLCH2, BLZF1, TP53INP1, PRUNE1, CPSF4, MAPK1, GOLT1B, CAMK1D, KRT12, CAPNS1, WDR24, EHD4, BCAP29, RIMS2, LRRTM4, STXBP4, DNAAF4, ANKRD29, PDE6B, ANKRD26, ACTR2, RNF122, RBSN

Column: oncotarget-06-42197-s003.xlsx-S5-Unnamed_4
Caption: by at least one high-quality Affymetrix U133A&B probe set presented in the USAGP database (**Supplementary file 1: Table S1A**)
Genes (26): GCFC2, BOLA2, MIF4GD, TMEM97, STUB1, NKAPD1, KMO, NUDT5, EME1, DBF4, CYB561D2, TATDN1, MRPL19, CCPG1, LRRC59, POLR2I, DCAF13, TOX4, ADCK5, TCP1, C6orf120, CCNE2, ARRDC1, BCCIP, RHOQ, MRPS25

Column: oncotarget-06-42197-s003.xlsx-S8-Unnamed_2
Caption: by at least one high-quality Affymetrix U133A&B probe set presented in the USAGP database (**Supplementary file 1: Table S1A**)
Genes (12): SHMT1, RMC1, DOK4, BIVM, AIMP2, BORA, MRPS18C, SSB, EME1, DCAF1, CTNS, RNF139

Column: oncotarget-06-42197-s003.xlsx-S8-Unnamed_4
Caption: by at least one high-quality Affymetrix U133A&B probe set presented in the USAGP database (**Supplementary file 1: Table S1A**)
Genes (12): NPC1, POGLUT2, ABRAXAS1, METTL5, RBM15B, SMCR8, LRRC59, TATDN1, EIF2AK1, POLR2C, DIS3, TAX1BP3

Column: oncotarget-06-42197-s003.xlsx-S9A-Unnamed_1
Caption: by at least one high-quality Affymetrix U133A&B probe set presented in the USAGP database (**Supplementary file 1: Table S1A**)
Genes (1331): KNTC1, NTAQ1, TP63, HSPD1, TARDBP, PIF1, ITPR2, XRCC6, HARBI1, DARS2, ZFAND2A, ANKRD16, NIP7, CISD2, GTSE1, CRIPT, ZNF302, SMAD4, SNRPG, MTHFR, MSH6, ZC3H15, MMADHC, NRDC, NR2C2AP, MRPL15, PSMD7, HMMR, METTL3, GTF3C6, NMRAL1, UQCC1, GFUS, UTP4, SDF2L1, MAMDC2, PFKP, RIT1, ITM2A, PDCD5, KATNB1, PIMREG, AGFG1, IAH1, RBM8A, PROS1, ABCA8, C9orf40, LONP2, SEC14L2, CYP4Z1, CCNE1, UGGT1, VBP1, H2AX, RUVBL1, AKTIP, EZH1, GNG11, APOBEC3B, HSPE1, SCAMP3, IVNS1ABP, TMEM50A, TRAPPC2L, TNXB, CARHSP1, UCHL5, BEND5, PPID, NTRK3, POLD2, YKT6, ME2, STIL, SOD1, AHSA1, DCLK1, TIMELESS, TPRKB, PTDSS1, SFT2D1, NUDC, C1orf21, RERE, METTL13, CASP3, DHFR, TROAP, DDA1, MMRN1, COQ4, MAF1, CHCHD7, NLN, SRPRB, PFDN6, DTWD1, FOXO1, CYREN, ZHX3, SRP68, MTFR1, HMBS, LRRFIP1, RBM17, GPATCH4, MRPL18, CDCA2, DHTKD1, RHOJ, RBPMS, EZH2, NMT1, ABCA9, STAT5B, PWP1, TRNAU1AP, KIF11, PACC1, HEXIM1, DPY30, CACNA1D, HPRT1, NME5, CEP68, CYC1, MRPS14, POLR1H, SH3PXD2A, RIDA, PIAS1, AARS1, SMC6, TEAD4, JTB, TXNDC9, GRSF1, MLX, SQLE, ZUP1, ESR1, MCM5, UBE2A, DLAT, RAD51C, MRPL44, RALGAPA1, PFKL, PCNA, LY6E, LRP2, CHCHD6, SRSF3, AURKB, PARVA, MRPL4, PELI2, AHNAK, KARS1, NUS1, HMGCR, ADGRL4, DLX2, ATL2, MTIF2, HMGB3, DNAH14, LRRC37A2, ZNRF1, PSMB2, NR4A2, SMYD2, TLN2, PDHA1, TUBA1B, CYP4B1, MRS2, ISG20L2, CCT3, GPR19, GPRASP1, CBFB, POLA2, HTATSF1, BAIAP2L1, ATP6V1F, CCT4, ANKRD10, GTPBP4, HYLS1, CAMTA1, LHFPL6, ANK2, SCN4B, ERCC6L, ANKRD30A, EIF1AD, PRIM1, CDC25C, ANAPC11, GTF3C3, FH, GPD1, DCAF7, RAD21, ELOVL2, LZTFL1, COPS3, ATXN1, EGR3, STC2, MAP1LC3B, SEC13, PSMA2, POP4, NATD1, SNRPD1, C1orf198, DDX19A, EDNRA, SNRNP27, PSMG2, ECE2, NDUFAF8, NEDD4L, MDH2, ENPP2, SEMA5A, CAPN8, NCAPG2, TOMM5, LAMB1, TSPO, JHY, HNRNPLL, KIF18B, NSMCE2, RSU1, SYNPO2, RPP38, PCLAF, MAPKAPK5, KIF20A, TUBB, SRSF9, NUP85, JAM3, HCCS, SKA2, TIMM17A, CDT1, TSR1, ZFHX4, PDE2A, ZNF367, EEF1A1, PPP4R3B, SLC35E2B, MEA1, SF3B3, ESPL1, SMC4, ZNF593, TBC1D7, PLSCR4, PSME4, TFDP1, PSMA7, CBX6, ABCF1, BTF3L4, COMMD5, NUDT21, ADGRA2, MYBL2, FOXP1, UTP18, BYSL, STAU2, PSMG4, YWHAZ, POLR2F, FBXO28, IDH2, WDR12, MTCH1, MTPAP, BCAP31, CSTF2, ATP5PD, CLK4, BUB1B, NUF2, ENY2, PLPPR4, PHC1, SCGB2A2, DNM1L, PGR, MRPL30, TIMM8B, CD248, PPAT, RPE, SAP30, UBQLN1, BANF1, HDGF, ZNF160, TBCE, TCF4, ENO1, RANBP1, LONRF2, MAD2L1BP, MRPS9, COX4I1, MCM4, HSPH1, EBP, VILL, POLR2K, SPARCL1, PECAM1, NEK2, LMNB2, CKS1B, MRPS33, NDE1, TARS1, MN1, VMA21, CDK16, PUF60, FLAD1, DNAJB1, RNF8, FBXL6, PLSCR1, YWHAQ, KLF2, CDCA3, CEP76, H3C8, C8orf76, NOP16, NR2F1, NSD2, SLC25A19, SRPK1, TTLL3, SLC25A39, CENPA, UCK2, ADPRS, THAP11, JAG1, PRKRA, PCM1, POP7, NTN4, DOCK1, EBF1, TMEM39A, NPHP3, MRPL38, ATP2A2, TUBGCP4, CDK2AP1, PDGFRB, ARHGEF15, MSH2, UBE2D3, DNM1, CARS1, MRPL36, CCNB2, HTATIP2, GPAM, CFDP1, DLGAP5, USP14, THUMPD3, KIF2C, SCUBE2, ACACB, PGAM1, PRDX4, CHMP1B, CTTNBP2, ADH1B, POR, HIKESHI, ASXL1, DHCR7, MRPL42, CKAP2, PAICS, CDC6, SH3GLB1, MRPL3, TMEM167A, RAP2B, JMJD4, HNRNPAB, DBF4, PSMD1, TPI1, NECAB3, AURKA, FOXK2, SLC25A33, PLK1, CMYA5, SNRPN, CACNA1C, FERRY3, SPARC, FANCA, MRPL12, MCM2, ACKR1, FOXA1, SETBP1, COPS5, ADRM1, ADI1, UBE2F, C7, TCP1, MIF, PSMA1, RAD54B, KCTD12, SEPHS1, TENT2, SKA3, CD47, DONSON, EIF4EBP1, USP34, AMD1, TLK2, TAC1, ARF1, VPS72, IGF1, MRPL13, SDHC, DRG1, PHYKPL, CDKN3, RFC4, CKLF, PDXK, PSMD4, TACC3, TIAL1, LAMA3, DNAJC10, TMEM208, BLM, NECAP1, PDE4C, UNG, PLXDC1, PI4K2B, HAX1, SRD5A1, SHCBP1, NCAPH, MRPL47, PAPLN, MS4A7, ATG5, CYB561, NAPA, CCNL2, LSM3, EFTUD2, CLDN5, RPP30, INPP4B, NUSAP1, ATP5F1C, TRAP1, PCSK5, COX5B, TTK, RCC2, CLMN, TK1, PSMB1, OCIAD2, F3, NCAPG, CCNQ, VARS1, POLR1B, SRP72, NUP88, SNRPC, RALA, MYBL1, PDLIM4, MTDH, MCAM, ECRG4, SLC25A5, SLC7A5, RALGAPA2, EGR1, NFYA, NBEA, GINS1, HNRNPK, SSBP1, CXCL12, CLEC3B, MCM7, EXO1, F11R, CCDC86, NIF3L1, GINS3, PSMD12, CENPN, MRPS5, CCDC8, MACF1, NUP205, STARD13, BPNT2, ATP5MC1, MCM3, RRP36, MASTL, NAV3, GART, RABIF, BRIP1, FNBP1, CNN1, ZFPM2, LSM7, SNRPD2, MXRA8, USP18, XPOT, ARHGAP6, NEMP1, ARB2A, STAM2, UBE2I, PSMG1, MMRN2, UCHL3, BIRC5, STK38, PYCR1, ERO1A, RUNDC3B, DAP3, PRDX6, TRAM1, NOL7, BNC2, SPRING1, SLC40A1, PTGER3, NOP53, SOCS2, NONO, UMPS, MKI67, AP2S1, CTSG, CCDC47, ORC6, TSEN15, TBCB, STIP1, DST, FLRT2, CENPW, HAUS6, NOSTRIN, ECM2, PSMB6, AK2, FAF1, SEMA3G, IL33, ACAT2, SPC25, HGF, DCUN1D5, ZNF573, CKS2, NAPG, CTU2, TALDO1, ELAVL1, VKORC1, RIOK3, NAE1, COPA, RAN, RAD51AP1, ZNF287, PNP, EIF4E2, DOCK9, NAP1L2, IGFBP6, ANAPC7, ZNF423, WDR1, MRPL48, POLD1, CCDC137, POLR2J, PHLDB1, TEK, FAT4, SUMO3, PITPNA, NOL11, FEN1, MRPS7, TEX10, ASF1A, STK26, NDUFS1, DPH3, C18orf21, CILP, IGDCC4, MAPKBP1, SLC5A6, POSTN, SCGB1D2, COL14A1, PTTG1, NOP56, FAM43A, CYCS, SH3D19, MDM4, NANP, SFT2D2, CCNB1, COL17A1, ATAD2, DRC3, SFRP4, PRELID1, PSMA4, GAS2L3, PDAP1, RRP7A, PSRC1, MCCC2, PGK1, LDB2, TMEM161B, LMNB1, LRRC17, CDYL, RAB22A, SUGT1, BAX, RNASE4, STMN1, JAGN1, CCDC80, TAP1, FZD4, PTGES2, TMPO, CSE1L, PIK3R1, YIF1B, ARPC2, GNAI3, GRPEL1, SPAG5, XPO5, FOSB, MROH1, PDK4, SAP30BP, CFAP69, S1PR1, CLPP, FBXW12, CCT8, PER3, NUP93, RAB18, GPSM2, CDC7, DNAJB11, LAMB2, PTK2, RUFY2, ACP1, ANXA11, MUTYH, AASS, TNS1, IDO1, WDR33, LCLAT1, PLK4, SSR1, MRPL17, TUBG1, E2F2, MEOX2, CBX2, YARS1, SNRPB, MORC2, STOML2, NAP1L3, TUBA1C, CENPO, YME1L1, EVL, BCL2L12, CMAS, EIF4H, UBE2Q1, NDUFA11, RNF114, SLC35B1, TOP2A, FASTKD2, GGH, MGP, COQ2, HSBP1, SF1, PODN, EIF6, SOD2, FANCD2, CKAP5, TXNDC17, ABCE1, PSMA5, CHMP4C, EIF4A3, ADAM33, GORASP2, ATL3, OSTC, DGUOK, TOMM40, COL16A1, ARGLU1, CBX7, SNU13, DNAJC2, F2R, IL4I1, PSMD2, YBX1, PRC1, MAN1C1, MED27, CAV1, NDUFAB1, TRIM66, LANCL2, SKP2, PPP1R3C, TSLIG1, NBPF1, MRPL2, NOL10, PTPRB, H2AZ2, PATJ, CHCHD2, ZNF516, PBK, HNRNPA3, PPM1G, ARHGEF40, BUD23, JUN, GTPBP8, CALU, POLR2H, RNASEH1, PALM, ADSL, NISCH, OIP5, BOP1, FBXO22, SRSF2, NDUFS3, POLQ, H2AZ1, DDX28, PLIN1, IL6ST, BTBD7, LTAP1, RRS1, RBMS3, GLRX3, KIF13B, GALNT2, RBIS, KANK2, MFSD11, ADAM22, KLHL3, MMP1, RPF2, DUS1L, TSC1, RPS19BP1, ICMT, GIPC1, GNAS, ISM1, SLC4A1AP, PLOD3, SSR3, C14orf132, EIF2S2, CCNA2, C1orf74, PNPT1, IQGAP3, ZWILCH, TXNL1, CNIH4, ANLN, THSD7A, DNMT3A, GLO1, MTURN, SRSF7, PSMC3, RCC1, DSCC1, PSMD14, CCNG2, RCCD1, COL1A2, MSRB3, UBL4A, JAM2, FOS, STAMBP, TCF19, TMEM119, LEPR, ANKH, CCT6A, SF3B6, NCBP1, CDC25A, COQ9, GINS2, NKRF, RRP15, SVEP1, CNTN4, CORO2B, SMC2, APOO, IGF1R, MRPL19, ILF2, SLIT2, DLC1, PKMYT1, FARP1, CDCA7, BNIP3, EMG1, RASGRF2, CDK1, UQCRH, CLTA, RMND5A, SAR1A, TIMP4, ABI3BP, CRELD2, P4HB, PAFAH1B1, ASPM, SUPT4H1, RAB5IF, RIPK2, LMOD1, MRPS15, POLR1C, SOX17, SELP, OGN, CDC123, COX7A2L, KRTCAP2, CLP1, MAD2L2, IFRD2, MCM10, AURKAIP1, KPNA2, FARSB, TSHZ2, CKAP2L, TIMM10, AIMP1, CLDN11, EMCN, MLLT10, DDOST, DCN, UBE2T, MTMR3, KIF23, SLC25A32, NUMA1, ARMC10, PFN1, DTL, VCF2, ZWINT, ATIC, PDE1A, SRSF1, PUS1, F2RL2, ZNF706, ZNF511, TMC5, TRPC1, GLT8D2, MCTS1, MRPL14, KIF4A, S100A11, GMPS, TPX2, TSEN34, FBRSL1, PSMG3, CCT7, TRIM23, MELK, KDELR2, ESYT2, RBX1, KIF5C, UHRF1, RAD51, VTA1, CDCA4, MTHFD1L, UBE2S, GEMIN6, FANCI, PLAC9, GNA13, HMGA1, MRPS16, DIAPH3, ANP32E, MCTP1, PHF20L1, GOLT1B, RECQL4, TSLIG3A, SYNCRIP, RTKN, CACYBP, GLRX2, RBBP4, ACOT13, ANO1, EBF2, PRPF18, PTRH2, IFI27L1, ZMYM2, ASF1B, DKC1, CEBPG, SLBP, ADRA2A, KLF9, PRMT1, RPP40, BTNL9, SNRPA1, FHL1, MTX2, MRPS18A, SRSF5, LAPTM4B, IRS1, MRPS22, E2F8, VPS4A, MAD2L1, DNAJA1, HJURP, GTF3C2, FADS2, NAXE, DCAF13, HMGN4, GMNN, MRPL37, CENPL, PSMB4, NOP10, MRPS23, CAD, PEAR1, CAVIN2, GGCT, PA2G4, NUDT1, CNOT1, CYBRD1, KIF15, PPP2R2A, COL3A1, KIF18A, MYH11, UQCC6, MCM6, PDIA6, CTSV, OMD, TTC14, MS4A2, PPIA, CDCA8, PITRM1, MRPS24, PRELID3B, FBXO5, PRPF38B, C5orf34, CHCHD3, STRAP, RFWD3, RACGAP1, MRPL58, DEPDC1B, BHLHE41, PSMB7, DERL1, SEC61G, NPM1, FOXM1, NIFK, IARS1, SF3B5, PTPN21, SGCD, NSUN4, SORL1, ARPC5, SLC39A4, RAI2, ZBTB20, DDX18, LRP8, TKT, EIF3H, NDUFA6, C8orf33, SHMT2, CENPU, PPIL1, RNASEH2A, MRPS12, NDUFB9, SNX8, CHMP1A, NOP2, USP6NL, AKAP12, BUB1, ATP5MC3, TXNL4B, N4BP2L2, GPN1, HSPA12B, TPM3, TTC28, MDH1, RPP25, CX3CR1, LSM4, ZNF395, EIF3B, PDK1, LTBP2, KLRG2, GPR153, AK5, SDHB, TIMM23, PSMC1, PPWD1, RMI1, NUP155, ACTA2, NOLC1, NUCLEOLIN, CDK4, UBE2C, PPME1, ZEB1, MFF, HSP90AB1, WDR74, MANF, STRN, TMEM70, TXN, POMP, CUTA, UBAP2L, NDUFB11, STARD9, SCN3A, PLAUR, UBE2J1, CENPE, SCARA5, CIAO1, LRPPRC, CSTB, AATF, MTHFD2, FKBPL, CRY2, HMGB2, CIAPIN1, ZCCHC24, TNS2, IRAK1, NDC80, DEPDC1, CSAD, CDC45, ARPC5L, EXOSC4, CDH5, PDSS1, STX6, PATL1, USP39, VPS35, RUNX1, KIFC1, PCBP2, SURF4, PSMB5, RBMS2, TMEM204, MTCH2, UBE2B, TUBB3, SGO2, CPSF3, NSFL1C, RFC2, IDI1, ITGBL1, PSME3, RFC5, CENPM, HSPA14, RHEB, LAMA2, ARLN, UFD1, HDHD5, MEF2D, DYNC2H1, PSMA3, LACTB2, TFAP2B, FXN, CSNK2B, SIRT7, WDR5, ABCA6, RAD23A, SPRY1, EHD2, PHB1, TRIAP1, SORBS1, NUDCD1, PPP1R14B, GALNT10, TCEAL7, VDAC2, NEIL3, SMARCD2, GAPDH, UQCRC1, PDCD2L, KIF14, EPRS1, TIMM50, NSDHL, AKAP8L, DTYMK, CLIC1, BACH2, HSD17B10, SCNM1, ARPC1A, UXS1, MPHOSPH10, MFAP4, RFC3, SRM, ERBB4, TYMS, HMCN1, HIC1, PSMC2, PFDN2, ACTR3, JPT1, TTC27, CDCA5, E2F7, CENPF, PDGFD, DNALI1, SEH1L, JMJD6, GFRA1, PREB, CLIC6, LDHA, RAB10, LRP1, CHEK1, SCO2, PRR11, DCPS, ERG, TAGLN2, SHE, CHAF1A, NUDT5, CCNE2, ZC3H7B, CCT5, NDN, PGM5, CORO1C, GATAD2A, SNX1, SPC24, TIMM44, NME1, APRT, CDKN1C, FAM13B, KNL1, EME1, PNO1, BRD7, NDUFAF4, MPZL1, HLF, RUNX1T1, SLC38A9, CXCL14, PCNX1, GGCX, YDJC, RNFT2, PALMD, COG4, PSMD11, BOLA3, MTERF3, TGFB3, EIF2S1, GAS7, PSMA6, USP10, OGFOD1, HMCES, MZT1, PTN, CENPH, MXD4, CEP55, SCN7A, DDX21, ESRP1, KCMF1, NAA10, CACNA2D1, MYO15B, DUSP1, IGFBP4, DNAJC9, SACK1D, SNRPA, COX6A1, TRIP13, AQP9, TACO1, CFAP20, PRDX1

Column: oncotarget-06-42197-s003.xlsx-S9C-Supplementary_Table_S9C_The_lists_of_differentially_expresed_genes_used_for_promoter_enrichment_analyses
Caption: by at least one high-quality Affymetrix U133A&B probe set presented in the USAGP database (**Supplementary file 1: Table S1A**)
Genes (285): EMCN, AHNAK, RNASEH2A, ZBTB20, LZTFL1, CBX7, MCM4, PSMA5, PSMA2, TCF4, CDK1, PRPF18, ANKRD10, PSMD1, CCNA2, SVEP1, DBF4, CACNA1D, TYMS, NBEA, PROS1, PER3, ZNF423, PATJ, CCNE2, OGN, NAP1L3, STARD13, CSAD, SNRPD1, EBF1, ATIC, CDK4, NCBP1, BUB1, PSME4, POLR2F, IRS1, RBX1, ADSL, EGR3, PODN, MCM7, MCM2, DARS2, TNS1, MAD2L2, MSH6, TEK, ZNF573, RAI2, CX3CR1, SNRNP27, MFAP4, SNRPD2, ABCA8, PKMYT1, LDB2, FOSB, UCK2, UMPS, DRC3, PSMB2, TENT2, EHD2, SLIT2, PSME3, PSMC3, PSMC2, ANAPC11, PSMA3, AARS1, PTTG1, PNPT1, TARS1, EPRS1, TSHZ2, PRIM1, POLD2, KIF5C, PSMB4, MSH2, CXCL14, NOSTRIN, CCNE1, DNALI1, GAS7, RBM8A, DTYMK, SNRPB, ESPL1, AK2, RAD21, CAD, VARS1, NISCH, SF3B5, MTMR3, EIF4A3, MCM3, PSMC1, ACACB, PPIL1, GALNT10, PPAT, AURKA, NUDT5, LSM3, JAM2, DGUOK, GPRASP1, MRPS14, CDC7, PCNA, PSMB7, ECRG4, RHOJ, DYNC2H1, SETBP1, POLR1B, PCM1, HPRT1, FOXP1, KIF13B, TUBGCP4, NAV3, PSMA6, CDC25C, SKP2, SSBP1, IARS1, TCEAL7, PSMB5, LAMA3, PSMB1, N4BP2L2, JAM3, FAT4, MAN1C1, AKAP12, C1orf21, NME1-NME2, TRIM23, SF3B3, SPARCL1, KARS1, PSMD7, RUNX1T1, PUF60, HLF, CCNG2, RUFY2, CCNB1, PSMA7, CDC25A, SPRY1, ANKRD30A, USP39, GFRA1, SEMA3G, USP34, ATXN1, NTN4, HNRNPA3, LHFPL6, ZCCHC24, CMYA5, PSMD14, SGCD, DIS3, LRRC17, APRT, PSMA4, ANAPC7, RUNX1, POLR2K, GPAM, PCNX1, SCN7A, ACKR1, PSMA1, CARS1, CLK4, F2RL2, RALGAPA2, PNP, PDE1A, PSMD12, SNU13, TTK, C14orf132, IL6ST, E2F2, PSMD11, POLR1H, TMC5, FEN1, RFC2, COL14A1, CDC6, LAMA2, HNRNPK, SRSF5, INPP4B, NPHP3, CYBRD1, RBM17, PSMD4, YWHAQ, NME5, PDGFD, CAPN8, SNRPG, MMRN2, ADRA2A, SNX1, ERBB4, FOXA1, TTC28, SORL1, LRRFIP1, CRY2, LSM7, MCM5, SNRPC, POMP, SNRPN, RNASEH1, TGFB3, PLSCR4, SCUBE2, CDC45, EFTUD2, LSM4, KANK2, ZHX3, ESR1, GMPS, YARS1, KLHL3, PIAS1, ZNF302, POLR2H, ZEB1, FOS, SELP, POLR2J, SF3B6, BUB1B, FBXO5, RFC3, SCGB2A2, EVL, TFDP1, RGS5, SNRPA, SLC40A1, GART, RFC5, YWHAZ, CCNB2, SCGB1D2, PLK1, POLA2, FARSB, CHEK1, TNS2, TK1, PAICS, NME1, SNRPA1, FAM13B, ADGRA2, PSMB6, POLD1, EXO1, PSMD2, RFC4, MAD2L1, IGFBP4, POLR1C, MCM6, ADAM33, TRIM66, AASS

Column: oncotarget-06-42197-s003.xlsx-S13-Unnamed_1
Caption: by at least one high-quality Affymetrix U133A&B probe set presented in the USAGP database (**Supplementary file 1: Table S1A**)
Genes (374): CLK4, MINDY1, SCGB1D2, EGR3, GART, SNRPD2, SNRPG, CYB561D2, PSME4, RECQL, TTI2, KIF5C, SF3B5, BUB1, NOSTRIN, USP34, PSMA4, TMC5, TEK, ESR1, CDC6, PIGB, STUB1, MLX, CCNE2, VCF1, EME1, EFTUD2, NAP1L3, TNFAIP1, ZHX3, CAD, HPRT1, PDGFD, RUFY2, ABCA8, ANAPC7, LDB2, YARS1, RNASEH1, EVL, DNALI1, PSMB4, AHNAK, CAPN8, MCM3, GLT8D1, PSMA6, APRT, KARS1, SLC40A1, TCEAL7, DRC3, TATDN1, BUB1B, SPRY1, PCM1, DCAF13, POLD2, EBF1, SETBP1, INTS11, SPARCL1, THSD1, PSMA5, PTTG1, EIF2AK1, EHD2, PSMB1, LSM3, ACTMAP, FSAF1, MRPS14, PSMB2, PPIL2, METTL3, CDC25A, GPRASP1, SLC4A1AP, PPAT, PSMD1, NPRL2, RBM17, MCM7, CBX7, RHOJ, IRS1, SSBP1, ADCK5, JAM3, RNASEH2A, CDK1, PIGF, RMC1, NBEA, SUPT20H, TARS1, RBX1, SCGB2A2, TCF4, SKP2, JMJD8, ATXN1, PNP, NISCH, HTRA2, CDS2, ZEB1, CTNS, SRSF5, PPIL1, SGCD, ANAPC11, AUP1, PROS1, MSH6, PSMB6, UMPS, COG1, NCBP1, UQCC3, RFC4, SELP, CMYA5, PDE1A, TENT2, HNRNPK, NPHP3, TFDP1, TGFB3, ITPKC, NME7, MIF4GD, WDR55, DUS4L, RER1, PSMB5, MKRN2, MAK16, HNRNPA3, SNRNP27, MRPS18C, TCP1, C4A, RUNX1T1, ANKRD30A, CXCL14, GFRA1, PSMB7, C6orf120, IGFBP4, POLR2K, ZBTB20, IARS1, ADRA2A, SCN7A, KANK2, PDSS1, PSMC2, YWHAQ, IGF2, KIF13B, COG5, CDC123, SLIT2, PCNX1, TUBGCP4, SPG11, PSMA7, DTYMK, CX3CR1, PAICS, GPAM, LRRC17, TOX4, CARS1, LHFPL6, POLR2I, STARD13, ECRG4, CACNA1D, TNS1, RGS5, NME1, F2RL2, POLR1C, ANKRD10, KLHL3, YWHAZ, TSHZ2, CRY2, CYBRD1, POMP, ADGRA2, PRPF18, CDC25C, POLA2, POLR1B, CCNG2, NME5, C1orf21, PLK1, POLR2F, IL6ST, PSMA2, MCM6, ACACB, DCAF1, SNX1, SNRPC, RAD21, BUD31, PRIM1, CEP44, SNRPN, EXO1, CCL14, JAM2, FAT4, DARS2, RFXANK, POLR1H, LAMA3, DGUOK, SVEP1, NAV3, ACKR1, POLR2J, UCK2, TYMS, AK2, SPCS1, MCM2, TMEM94, RPF1, CPSF1, SLC25A32, FAM13B, TADA3, ZNF423, SCUBE2, TTK, TRMT112, PSMD11, AIMP2, GCFC2, LSM4, ANTKMT, EIF4A3, SMCR8, DIS3, CCNE1, NTN4, PTCD1, PSMD14, PKMYT1, SUPT7L, SNRPA1, SORL1, CDC7, NPC1, ZNF573, SNU13, PNPT1, AKAP12, CDK4, PYROXD1, DYNC2H1, TNS2, GNPAT, POLDIP2, PSMC1, N4BP2L2, PSMD2, PSMA3, ESPL1, PSMA1, RBM8A, POLR2H, AARS1, ZNF721, POLD1, ERBB4, PSME3, SEMA3G, GAS7, PODN, ADSL, MSH2, ZCCHC24, PUF60, COL14A1, SF3B3, FOSB, PER3, MAD2L2, PSMC3IP, PCNA, PSMD4, EPRS1, INPP4B, SNRPA, BORA, MAN1C1, RFC5, DBF4, CCNB1, IFT20, FOXA1, HLF, FBXO5, CHEK1, AASS, GALNT10, ZNF302, MFAP4, MCM4, ACAT2, TRIM23, EXOSC8, PIAS1, LRRFIP1, FEN1, RALGAPA2, NR2C2, CASKIN2, MTMR3, VARS1, MMRN2, GMPS, FOXP1, SNRPD1, E2F2, USP39, NUDT5, ARPC4, RAI2, OGN, EMCN, LRRC59, CSAD, FARSB, TRIM66, AURKA, RFC2, PSMC3, CCPG1, POLR2C, PLSCR4, CCNB2, C14orf132, SLC25A40, MCM5, ATIC, LSM7, NKAPD1, LAMA2, SNRPB, TTC28, PATJ, CCNA2, MAD2L1, TIMM8B, TK1, RUNX1, PSMD7, FOS, PSMD12, RFC3, CDC45, PIGG, ADAM33, LZTFL1, ABI1
